Paper: PMC8331204
Source: Rummagene, which extracts columns of genes from supplementary tables. Genes are given as human symbols even where the study used another organism, and not in the table's order.

Column: ijgm-14-4061.nxml--Name
Caption: using the plug-in cytoHubba of Cytoscape and were all revealed to have been up-regulated (**Table 2**)  Top 10 Hub GenesSTAT1IFIT3RSAD2IFI44LGBP1XAF1IRF7ISG15IFI44IFI6
Genes (10): GBP1, IFI44, IFI44L, IFI6, IFIT3, IRF7, ISG15, RSAD2, STAT1, XAF1
